Source: Rummagene, which extracts columns of genes from supplementary tables. Genes are given as human symbols even where the study used another organism, and not in the table's order.

Genes (132): CYP4B1, HOXA9, ASXL2, MMP2, GSTP1, ERCC4, MT3, GLI1, ANPEP, STAG2, ERBB3, LIG1, HRAS, SLC19A1, YJEFN3, LOXL4, MYC, NOTCH2, GSTO2, ASAP1, MTOR, IGF1, KRT16, CDKN1A, OR8S1, MPO, GGH, CDKN2A, KMT2C, ANXA2R, KMT2A, FGFR3, MT1A, NRSN1, POLB, ESR1, APOBEC3B, NCOR1, HMGN5, PRSS3, IL2, BPTF, UGT2B7, SMC1A, BAP1, ESR2, NCAN, GSTZ1, KRAS, MMP9, FBXW8, ATM, RB1, TP53, RALGPS1, AS3MT, SRC, TERT, ATP5F1D, ERCC2, ANKFY1, LOXL1, IGSF21, INPP4B, IFNB1, FERMT2, ENO2, FANCC, CLPTM1L, MTHFR, GPX1, AMFR, PTGS2, NAT2, CSF3, RASSF1, FAS, AQP3, KDM6A, PPP3CC, POR, PRDM2, ARID1A, ESPL1, GSTM1, PSCA, TNF, CREBBP, PABPC1, CDH1, RHOA, CALHM1, EP300, ISL1, CXCL8, HDAC4, MDM4, TSC1, MT2A, NECTIN2, KMT2D, EGFR, USP7, SOX2, PSMB2, IGFBP3, HMGB3, VWA3A, TFRC, BIRC3, NAT1, IFNA2, CHD6, LAMA2, NOTCH1, TYMP, CCNE1, FANCA, EOMES, SMC1B, NQO1, BRCA2, SLC12A7, TRPV1, IGFBP5, MAPK15, MAGEA9, ACHE, TACC3, TBL1XR1, TIMP2, KLF5
Column: mmc5.xlsx-C0005684-node2_id
Caption: Supplementary material

Genes (133): NAT2, RASSF1, ATM, SLC12A7, BIRC3, CHD6, PRSS3, MMP2, AMFR, ERCC4, FANCA, BPTF, IGSF21, CDKN2A, ESR1, POLB, YJEFN3, BAP1, KMT2A, MT3, MTHFR, NOTCH2, IFNB1, MTOR, GGH, SMC1A, FBXW8, EOMES, TSC1, CDH1, FAS, HOXA9, RB1, CCNE1, ANXA2R, TP53, ANPEP, KLF5, RHOA, HRAS, LOXL4, USP7, CYP4B1, TYMP, ENO2, AS3MT, ARID1A, NECTIN2, CSF3, ISL1, PRDM2, IGFBP5, PPP3CC, ERCC2, IFNA2, GPX1, CALHM1, IL2, LIG1, MT1A, SOD2, MPO, ACHE, GLI1, HDAC4, LOXL1, INPP4B, KRT16, ESR2, KMT2D, ESPL1, NRSN1, MYC, NAT1, TERT, MAPK15, EGFR, TNF, APOBEC3B, ATP5F1D, PSCA, FERMT2, KDM6A, SMC1B, IGF1, IGFBP3, KMT2C, GSTM1, BRCA2, ASXL2, LAMA2, TFRC, POR, CDKN1A, ASAP1, RALGPS1, HMGN5, GSTO2, MMP9, ERBB3, UGT2B7, FGFR3, PTGS2, TBL1XR1, CREBBP, AQP3, ANKFY1, TIMP2, KRAS, MT2A, SOX2, FANCC, MDM4, PABPC1, SLC19A1, VWA3A, TRPV1, STAG2, GSTP1, PSMB2, OR8S1, HMGB3, CLPTM1L, MAGEA9, NQO1, TACC3, EP300, CXCL8, NOTCH1, SRC, NCAN, GSTZ1, NCOR1
Column: mmc5.xlsx-C0005684-node2_symbol
Caption: Supplementary material

Genes (1034): PPA1, SULT1A1, RNF149, FAAH, AKAP8, OBSCN, RPS8, PURG, VPS13B, INPP5K, STAT5A, RASGRF2, CDH20, LLGL1, SLC2A5, KIT, KRTAP10-8, GPR45, SNX32, XRCC3, PDLIM7, TCP1, PRDX5, SLC2A10, RCCD1, POU2F1, CNTN6, SGK3, DLEC1, TXN, LMF2, EIF5, IFNB1, EVL, ETV4, NUDT2, EGFR, FOXQ1, TRIM29, ACTA2, NRG1, MTMR3, DNAJC24, UBR4, MTHFR, CST4, CASP7, BTN3A2, CEP85L, RMND1, RALYL, SEMA3A, ELP1, LRRFIP1, FCRL5, ARFRP1, GPR180, IDO1, NDUFA2, NF2, KALRN, FUS, PHKB, HDLBP, MYH9, ACVR1, FBL, ANK2, SIX4, ADAMTS19, PGR, NR2F6, RECQL, PPP1R3A, CMC2, CFHR5, PFKFB4, COMT, EOMES, TP53, RARB, NDRG1, ALS2CL, ZNF25, H6PD, MFGE8, YBX1, MRPS23, ANK1, HEY1, NOS2, DYNC2H1, AKT1, RBM3, DVL3, INPP4B, XIRP1, APPL1, GNB1L, MMP2, ROR1, CXCL3, DTX3L, KCNJ15, MACIR, MDM4, IGFBP5, HMMR, PRKAA2, TNS1, TBX3, FLNA, OR12D3, HADHB, ACCS, KRT8, ACO2, RELA, CLDN1, ROBO1, CLUL1, JAG1, NHS, SORL1, LAMA2, MMP3, CLIP1, STRBP, CYP1B1, ITGA9, SNAI2, PKDREJ, AQP8, PCDHGB6, HNRNPL, PBRM1, RIBC2, GDF10, IGBP1, NRCAM, B3GALNT2, BIRC2, JAKMIP3, SLC6A5, HDAC7, TUBB3, GALNT16, SMARCD1, SUSD3, ABCA3, PHB1, TLL1, SSNA1, PER2, GNAI2, H1-2, TOP2A, PTHLH, CYP1A1, RARG, SCP2, H2AX, LRBA, WWOX, ABHD12B, PPP1R12B, HP, ALKBH8, CYP3A4, HPSE, OLA1, CSNK1D, FHL2, UTS2R, DDX18, L3MBTL3, PPM1F, TGM2, FBXO8, DTX3, FGFR2, COG3, ADAMTS1, EFNA1, EFCAB13, CXCL9, MROH7, SLC16A3, LIPE, HSD11B1, NUP133, LAMTOR5, CXCL2, NOP9, NFYC, KCNH1, MAGEC2, TRERF1, SYT3, HNRNPK, CD74, DEK, PPHLN1, FOXA1, ZNHIT2, ICAM5, MME, ABCB1, CDS1, TIMELESS, HRAS, THEMIS2, BMPR2, CATSPERE, SP110, DDX59, DOP1A, MED28, NLRP8, CSF1, NPBWR1, KIF16B, SERPINB2, TENM1, PCDHB15, ACAP1, GKN1, PRC1, SLC17A6, SPEN, GPX2, CADM1, WDR88, SETBP1, ACADM, GOLGB1, PTEN, FASN, IGFBP7, KPNA5, NUP98, TFPI2, HDAC4, CDKN2C, CXCL8, BRCA2, MYH1, MTOR, MAP3K6, SLC22A9, KBTBD8, SLC2A2, ELK3, PABPC1, WT1, CST6, PDE2A, EPB41L3, LRRC37A, PDCD6, IGF1, ZNF281, BRCA1, PAEP, NUDT17, GALNT5, WNT10B, HLCS, DAP3, ACY1, HOXB13, KLK15, AFF1, BMP4, DLL1, GRIK3, SRARP, TREML1, MDM2, MRPS28, TMTC4, CELA1, HHEX, ARHGEF38, SREBF2, TNFSF10, RRP9, PNLIPRP1, KRT14, ZNF438, ABL1, ATF2, MAP3K13, TP53BP2, MIF, YY2, EPOR, MEIS1, PLD2, BGN, DAZAP1, HOOK1, ZNF532, JAG2, ADAM10, ECT2, HSPA14, SLC8A3, GEN1, HERC2, ZSWIM5, MMP9, MAGEA1, CENPF, MSH6, GIMAP1, ZNF277, SACK1F, MKI67, LGALS2, ITSN2, HOXD11, ARID1B, CDKN2A, ESR2, TRIML1, SHROOM2, GRIK2, HOOK3, MCF2L2, SRGAP3, ASTN2, EDNRA, PUS1, HEATR9, BMP1, INA, MAP2K7, RB1, ADAR, CPSF3, UBLCP1, UBE2C, PIK3CA, PRICKLE3, DES, KLHDC10, ANKRD30A, STX12, H2BC12, SORBS1, DEPP1, PTPN14, PLEKHA8, CDH2, GTF2A1, MRPL9, CHRND, TAX1BP1, CFL1, GABRA4, NSMCE2, SCNN1B, RPLP2, SUV39H2, C1orf87, BCL2A1, TESK1, CD40, BAX, RAF1, ATP8B1, TP73, ZNF569, EZH2, NOTCH3, WNK1, FGF3, NDUFS3, IFNA2, NSUN6, PLCB1, CUBN, ARHGDIA, EREG, HRG, SLC7A7, CUTC, TOR1AIP1, MAGED2, ASL, KIF6, KDR, HMOX1, NLRP14, TTC3, TCF7L1, SURF1, LZTS2, PER3, LPAR1, CD109, CHD5, NEDD4, CNNM4, NOTCH1, IL10, TRPC4, MAL, PCDH8, CNGA2, TNF, TBXAS1, TOX3, KRT18, GFRAL, MRPL13, CD2, FLT1, CCNH, DIP2C, TEKT4, TOP1, MOSPD1, HEY2, TRAPPC8, ERCC3, EPG5, TSC22D4, CDH10, CTNNB1, ZNF541, NDUFA8, ZNF436, NF1, ALDOA, CLCN1, MRE11, ARF1, C1QB, RASL10B, APOC4, SERPINB5, BEND7, CFP, BOC, PLA2G4A, FABP4, BCORL1, ARHGAP29, NAA25, HOXB9, MRPL19, FARP1, ABCB10, CDH1, SPAG6, MSI1, COL7A1, APCS, PALB2, EIF3M, SYNJ2, YAP1, CNR2, SHMT1, HSP90AA1, IL1RAPL2, RIC8A, MMP14, OR1N1, GSTP1, ABCG2, ABCB6, MAP2K4, DIO3, VDR, FOXM1, GPX4, GGA1, RGS2, PTGS1, HNRNPR, FKBPL, PIN1, TECTA, PLXNB1, RAD51B, PRPS1, CAVIN1, CUL5, THOC5, AKAP6, CCL20, VEGFC, PACC1, SLC67A2, KRTAP21-1, KRTAP20-1, SH2D3A, NOTCH4, HEPACAM2, RPRD1A, RASAL2, DMD, NSD2, EGF, DKK1, CPT1A, BCL2, BCHE, ANKRD34A, ACHE, FAM131A, EP300, KRT76, PPM1D, NLRC5, EIF4A2, FABP7, NCOA1, ADRA1A, C5orf34, NLE1, RAPH1, NOTCH2, AP1M1, IL24, MICAL1, GABRP, AVPR2, KMT2D, CXCR4, FGF10, LRRC7, JUN, GPER1, NRIP1, SLC28A1, FKTN, RFC4, LDHB, NCOA2, DDX10, ZNF546, RPL23A, NET1, ATM, SCGB3A2, APC2, RPS7, DNMT1, TFAP2D, MMP1, IKBKB, TACC2, RANBP1, FST, B4GAT1, HIC1, AHR, CLASRP, BTK, TMEM161A, APOBEC3A, EXOC3L1, DGKE, EHMT1, SETD2, VWF, SLC5A5, FCRL3, SLCO2B1, DNMT3A, AFP, RB1CC1, LDHAL6B, ERBB2, PHF7, MAGOHB, LEF1, SMOX, FOS, UQCC1, TNIP1, MTDH, SRSF1, FAM217B, PARP1, TRAPPC12, PAK1, CLSPN, IRF8, UPK1B, ZNF75A, CRX, AR, RPS6KB2, RHD, EIF2S2, SFRP1, TFRC, SBNO1, MECOM, LRRC37A2, SIM1, SLC2A1, EXO1, GGA3, BCAR3, TMEM39A, OTOGL, BRAF, CLDN4, CLPTM1L, C1QBP, GATA3, SPATA18, OCA2, FBXW7, RPL31, TP53I3, RPS6KA3, DHX32, NISCH, KEAP1, PRRC2A, SMC6, BAP1, MPLKIP, SLC67A1, N4BP2, AGR2, TMEM25, RCE1, WARS1, CDH5, RTP1, OTOF, ARTN, THBS1, METTL6, FXR1, FOXP4, INHBE, AKT2, PIGS, SLC39A6, NR2F1, TREM1, MED14, SLC10A6, STXBP4, FGD5, ATP6V0B, AGAP2, RXRB, ZNF365, CSF3, GRM6, GOLIM4, FN1, RPS9, TEK, ZDHHC4, LIMD2, DNAJC21, BMP2, HES1, CLCA2, TXNDC15, BRIP1, NME8, ARHGAP11A, CIC, MANEA, MTR, APOBEC3B, RAD51, JMJD6, SNCG, XDH, PRKAA1, FOLR2, NUP214, ERCC6, PANX2, DBN1, H2AC21, LHCGR, RAD51C, RNF182, SMARCAL1, CCT5, FSCB, SYNE1, WDR53, FNDC3B, TRMT11, HEYL, NCOA6, EHBP1, NID2, MAP7D2, SLC9A2, RFX2, STX5, HOXA4, AMFR, VEGFB, ZMIZ1, PLEKHD1, UBD, MFAP5, RAP1GAP, KRAS, SCARF2, MIA2, PRRG1, CDC27, MAGEA4, GZMB, SFRP2, HIF1A, MRPS7, PLS3, SPTAN1, GPI, BIRC5, CYP24A1, DLL4, AURKA, SIK3, SNAI1, PRRT1, ATP7B, CYP2D6, EEF2, SPOCD1, IGF1R, PDZK1, TMED1, GPC2, USP54, KTN1, RAD54L, ZNF646, H4C1, BOD1L1, KRT5, ZNF404, ARRDC3, ESR1, SLC6A3, ZNF366, ZNF644, CAT, GJA1, MICALL1, TSPAN4, MAN2C1, UNC45B, SLAMF1, ZNF668, CRHR1, IFNG, COTL1, G3BP2, HK3, SFRP5, DPAGT1, TMPRSS6, MST1, BAG1, PRODH, STAT1, ESRRA, BARD1, DDIT3, GSDMB, TCL1B, OSTC, CAV1, TAFA4, TRMT10A, APOL1, EPHB4, NQO2, SERPINE2, DAW1, PTGS2, TP53BP1, ANAPC5, OCLN, E2F1, CRYAA, APRT, NQO1, KLK10, TYMS, CYP17A1, ARAF, SLCO1B1, LEPR, GLI1, WFDC1, RGL1, ATG10, PPARGC1B, CCNE1, SKIC2, RAC2, NIP7, SPP1, IL6, ANKEF1, GRIN2D, CCND1, ABCB8, LSP1, PDPK1, ZBTB3, ZFYVE26, CTU2, SIPA1L1, STPG1, KCNIP3, CSF1R, CHEK1, STAT4, CXCL12, TPTE, EEF1B2, ENPEP, NFKBIA, LONRF3, SPAST, NIPBL, ADHFE1, CXCR5, MT3, DNMT3B, CDA, ANKRD29, ZC3H11A, FEM1C, ARHGEF4, FOXP3, ADGRF4, RUFY1, DNASE1L3, MED12, RIF1, DGKG, EDNRB, COL19A1, KDM3A, AREG, XRCC2, STC2, DHFR, CDKN1B, IBSP, ARAP3, SRC, BCL11A, VIM, FASTKD3, TBC1D9B, MTMR8, PDZD4, PCDH20, ERBB3, LEP, GPX1, GPNMB, GPC1, PIK3CB, PIM1, MACF1, ELP3, NMBR, TLE3, COL11A1, DYSF, NECTIN2, MAOA, CLIC1, LBX1, GAB1, LLGL2, F3, UGT1A9, OSBPL11, CUX1, ANGPTL4, STARD8, EIF6, SLC39A12, MRPS22, DNAH9, ZFP64, NAT2, IL1B, PTPRD, SLC25A51, MAMDC4, ATP2A3, PHGDH, CFL2, DPYD, P3H2, PLOD1, KAT6B, FLNB, KCNJ1, RPS6, BCAR1, PRP4K, ABRAXAS1, PDCD4, FGF4, RRAD, AKAP9, UTP20, CSF2, CBFB, HAPLN4, POLR2F, ALK, OXSM, ETS2, STAT3, PADI3, GRB7, REPS2, ZCCHC14, TANK, STMN1, ENTREP3, UMPS, POLH, DDX3X, ABCA4, SPTLC1, NCOA3, SIRT1, RPS4X, EFEMP1, RNF115, EMSY, NOA1, MAP3K1, FTO, ZNF432, TFAP2A, MYOD1, CTU1, FLACC1, RSPO3, KCNT2, NOS3, PTPRC, MIMS1, NCOR1, PPM1E, NLRP9, MCOLN1, PDGFA, RARA, TAS2R13, CTIF, SYNE2, TERT, HELQ, ADAT3, MAGEE1, FRMPD1, H2BC4, SLC35A2, KCNA5, LGR6, HSPA1B, PXDC1, ZNF318, CYB5R4, WDCP, SEMA5B, GUCY2F, POP1, ABCC1, ARFGEF2, WBP4, COLGALT2, AKAP12, ARID1A, ZNF22, ADAM12, LRRC3B, TRMT2A, TPM4, KLHDC7A, ERBB4, NBN, GUCY1A2, PER1, GSN, XBP1, CASP8, FGFR1, ADAM33, VPS72, SORCS1, DDO, CYP19A1, TICAM1, LOXL2, NDUFA3, DSC3, SPATA21, TMEM125, ZEB2, THBS3, VPS39, SULF2, PIK3R4, HSD17B8, CHEK2, ENO1, ZEB1, C4orf50, HOXA3, ARFGAP3, MMP10
Column: mmc5.xlsx-C0006142-node2_id
Caption: Supplementary material

Genes (1039): MFGE8, AP1M1, KDM3A, GUCY1A2, DES, MTMR8, ZDHHC4, FXR1, H6PD, HOOK3, CXCR5, UGT1A9, ACO2, SMOX, SLC67A2, CPT1A, LRRC37A, EEF2, NLRP14, MSH6, WNK1, FNDC3B, DLL1, BCHE, ARID1B, LMF2, ARRDC3, RPS6KB2, MRPS7, ZEB1, BAG1, ACAP1, RUFY1, H2AX, PLEKHA8, RPS8, WBP4, CD109, NCOR1, SHROOM2, HIF1A, TRIM29, SIX4, MAP3K13, MAP3K6, ZNF546, LRBA, BRCA1, KCNA5, SURF1, RRAD, TFAP2D, MFAP5, MAGED2, EFNA1, ZMIZ1, PALB2, DDX10, MTOR, TANK, SLC5A5, KRT8, COG3, ZC3H11A, VWF, PKDREJ, STAT1, KLK10, OTOF, CYP1A1, ARAF, C1orf87, CAV1, SLC2A1, XIRP1, GPI, HP, NCOA3, DDX59, LAMTOR5, ELP3, AKAP12, RXRB, NECTIN2, DTX3L, SCARF2, JAG1, PIK3CA, SMARCAL1, DAW1, CLSPN, ADAMTS19, C1QB, CYP3A4, CNTN6, TSC22D4, BTN3A2, CATSPERE, ERCC3, BEND7, DVL3, CBFB, MAP7D2, RB1CC1, PBRM1, HMMR, PRRG1, TREML1, ADRA1A, ABCB10, CUX1, GPC2, RIC8A, TGM2, CD2, EPG5, TYMS, SMC6, ABCB6, SNAI2, FGFR1, CAVIN1, NQO1, SMARCD1, TRMT11, MED28, CDC27, MAP2K7, CST6, CHRND, CDH10, SULF2, BCAR3, WNT10B, DAZAP1, GRIN2D, FAM131A, PACC1, HDAC7, PUS1, BRIP1, EFEMP1, DOP1A, GALNT5, ARFRP1, IGFBP5, PGBD3, CXCL3, MKI67, DAP3, ZNF436, NUDT17, PDE2A, ABCB8, SEMA3A, UNC45B, GNB1L, DNMT1, ROBO1, SNCG, HEPACAM2, ARFGEF2, PRP4K, COLGALT2, TLL1, CUBN, INHBE, FOXP3, MRPS23, SLC17A6, EXOC3L1, XRCC3, MROH7, EXO1, RBM3, ZNF541, MACF1, HDLBP, KRT76, GKN1, ANKRD34A, G6PC1, FBXO8, MYH1, AKT2, PGR, IGBP1, DDX18, FOLR2, NLRP9, MTHFR, ABCB1, GEN1, GFRAL, AKAP9, REPS2, KRTAP10-8, DDX3X, TRAPPC8, JMJD6, FKBPL, EMSY, BRAF, CHD5, UBE2C, PTPN14, KPNA5, EDNRA, ANAPC5, MAL, MST1, SLCO2B1, DIP2C, PPA1, SIRT1, HOXD11, RAPH1, SULT1A1, CLCN1, EHBP1, PAEP, MAGEE1, AKAP8, IKBKB, MICALL1, BOC, RCE1, TFPI2, IL1RAPL2, IFNA2, PABPC1, EGFR, RASL10B, PIN1, FGD5, MAMDC4, EEF1B2, HNRNPK, NSMCE2, ZFYVE26, TRMT10A, DPAGT1, FASTKD3, OSTC, HSD11B1, RNF115, KRT18, FOS, DIO3, HSP90AA1, CLCA2, DLEC1, NAA25, KCNJ1, PLS3, INPP4B, CLIP1, TPM4, BTK, MANEA, ETS2, EVL, SETD2, PLCB1, SLC39A12, HRAS, PPP1R12B, PRDX5, MRPL9, TMEM25, HOXB13, CELA1, ANKRD29, SBNO1, HIC1, UTS2R, PCDHGB6, AQP8, TBXAS1, APRT, ACY1, SERPINB5, OBSCN, NET1, FKTN, MICAL1, ADGRF4, GPX2, ARID1A, BCAR1, HHEX, RPL23A, TACC2, BCL2, WDR53, CUL5, KCNJ15, ARHGAP11A, AVPR2, RUSF1, B4GAT1, KIF6, OTOGL, NIP7, MRE11, SPATA18, ZNF22, COL19A1, CDH1, ARAP3, CYP17A1, NID2, H2AC21, HSPA1B, SPATA21, TECTA, SNX32, NDUFA8, MOSPD1, NIPBL, PCDHB15, TFAP2A, COTL1, GRB7, H2BC4, AKAP6, TCL1B, PLD2, BARD1, NDUFA3, SSNA1, AURKA, BGN, CASP7, NOTCH1, SORL1, NQO2, TUBB3, SLC10A6, RAF1, PXDC1, UBR4, GUCY2F, PCDH20, PER2, TEK, DNMT3B, EIF6, ATP8B1, C5orf34, PLA2G4A, EHMT1, PIGS, FLACC1, RASAL2, CXCR4, CYP19A1, LSP1, ESR1, IGFBP7, ACCS, CASP8, HEATR9, KLK15, OCA2, ZNF646, FHL2, FCRL3, CTU2, HSD17B8, KRT5, KEAP1, RARB, EP300, HNRNPL, GABRP, ANGPTL4, AREG, MACIR, WDR88, EGF, POP1, NFKBIA, C1QBP, HDAC4, MIMS1, ZSWIM5, MMP14, PTPRC, CLPTM1L, FOXP4, OLA1, PDPK1, PDZD4, RARA, FOXM1, RAD51B, KLHDC7A, CYP1B1, TERT, AMFR, FOXA1, SLAMF1, KRT14, XRCC2, XBP1, CENPF, VPS72, EZH2, HELQ, INA, TP53BP2, LRRC37A2, BMP4, CYP24A1, CSF1, YBX1, ZNF75A, ABHD12B, PPM1F, CCNH, APC2, GSDMB, MIA2, NHS, DNAJC24, XDH, STAT4, FUS, SLC25A51, RNF182, MAGEA4, HSPA14, MED12, SGK3, MRPL19, LZTS2, BRCA2, KBTBD8, CTU1, SLCO1B1, NOS2, RRP9, PTGS1, OXSM, RTP1, PPP1R3A, CLDN4, PDLIM7, ZEB2, CYB5R4, TNF, LBX1, PURG, TSPAN4, CDH5, GOLIM4, ATG10, HERC2, VPS13B, SUV39H2, FLNB, CCNE1, CSF1R, TTC3, APOL1, CPSF3, UBLCP1, ADAM12, L3MBTL3, RIF1, ENPEP, TRMT2A, CADM1, GPNMB, CHEK2, CIC, TOX3, HEY1, TAFA4, RAD54L, CSNK1D, ZFP64, KMT2D, MAGOHB, WFDC1, CCND1, MAP3K1, GIMAP1, STC2, NOS3, PLEKHD1, RPS9, STAT5A, DYNC2H1, PTEN, GRIK2, EIF3M, PRPS1, DGKG, IL24, SUSD3, RMND1, BMPR2, ALDOA, SORBS1, ADAM10, NDUFS3, STRBP, SPP1, ESRRA, FST, GZMB, LDHB, SACK1F, KIT, TNIP1, PER3, NUP98, TBC1D9B, SLC35A2, SFRP5, SYT3, CDH20, RPS6KA3, BCL2A1, JUN, IL6, SYNJ2, DSC3, THEMIS2, FN1, LGALS2, TCF7L1, HRG, RPS6, NMBR, PCDH8, AHR, MME, SHMT1, RPS4X, SYNE1, ZNF277, MRPS28, TMED1, LEP, PRRT1, SLC8A3, DYSF, CXCL12, TFRC, RCCD1, TAS2R13, PPM1D, COL11A1, PDGFA, AGAP2, NSD2, KRTAP21-1, TAX1BP1, THBS3, KRTAP20-1, SERPINB2, ZNF532, EIF5, ALK, ATP6V0B, VPS39, LRRC7, ABCA3, SCNN1B, TMEM125, MTDH, CSF2, TPTE, TEKT4, EREG, LEF1, SP110, EFCAB13, NOTCH4, CUTC, VEGFC, ATP7B, G3BP2, SIK3, ERBB3, KIF16B, RPRD1A, MAGEA1, GGA3, FBXW7, ROR1, NLRC5, EPB41L3, KRAS, RB1, LAMA2, PRKAA1, CXCL8, LEPR, SRARP, RPS7, H2BC12, HOXA4, CYP2D6, MAN2C1, TCP1, GGA1, GNAI2, PHGDH, CMC2, IBSP, RGS2, POLR2F, POU2F1, TESK1, MAGEC2, ABCA4, HOOK1, FAAH, CXCL9, EDNRB, AFP, SOD2, B3GALNT2, TRIML1, GSTP1, GRM6, MAP2K4, PNLIPRP1, NOTCH2, NRCAM, GPR180, OR1N1, DNMT3A, TIMELESS, ATP2A3, CRX, NCOA6, ZNF366, BMP2, CRYAA, RPL31, CDKN2C, DHFR, ATF2, FEM1C, ATM, MPLKIP, ANKRD30A, ASL, PHB1, TICAM1, RALYL, NDRG1, CTIF, NOA1, PFKFB4, SLC2A10, MTMR3, IDO1, FGFR2, EIF4A2, SLC9A2, SPAST, RSPO3, RFX2, CLIC1, SPTAN1, STMN1, YY2, PRRC2A, NCOA2, UMPS, ACTA2, HMOX1, COMT, GSN, MMP10, DTX3, RHD, SPTLC1, SPAG6, PAK1, SCGB3A2, ADAMTS1, SLC6A3, SNAI1, LOXL2, MCF2L2, HEY2, F3, MAOA, SETBP1, PTPRD, TP53I3, HK3, STX12, TMTC4, PPHLN1, CFHR5, KTN1, NF2, BAX, NISCH, NUP133, JAG2, OSBPL11, HOXA3, LONRF3, METTL6, CCT5, ITGA9, CAT, GLI1, DEK, STARD8, NSUN6, NFYC, LGR6, CNGA2, SFRP1, ERBB2, DDO, TP73, ZNF25, NRIP1, ERBB4, PLXNB1, RAD51, RAP1GAP, TRAPPC12, HOXB9, ANK1, AFF1, FGF10, MRPS22, WARS1, CRHR1, LHCGR, ALS2CL, PDCD6, FCRL5, GPX1, MDM2, APCS, AR, CLUL1, LRRC3B, ELAPOR1, HAPLN4, RGL1, CD40, DGKE, DLL4, SIM1, GAB1, ZNHIT2, CST4, PPARGC1B, ETV4, ARHGEF4, IRF8, KALRN, ADHFE1, IL10, MYOD1, BCORL1, MT3, KLHDC10, SERPINE2, RIBC2, ZNF644, DEPP1, BMP1, ELK3, MTR, TP53BP1, TBX3, GOLGB1, STAT3, PADI3, ABCG2, NDUFA2, CDA, ELP1, PIK3CB, CFL1, RARG, H1-2, KCNH1, BIRC5, DBN1, SLC2A5, IFNB1, DKK1, FAM217B, NF1, HLCS, MMP3, NLE1, SREBF2, VDR, TOP2A, CD74, KCNIP3, UPK1B, EPHB4, GDF10, AGR2, HNRNPR, PHKB, WDCP, FBL, ARTN, FRMPD1, FABP7, FOXQ1, CLASRP, ZNF432, GTF2A1, ZNF281, DNAJC21, STPG1, RANBP1, DPYD, ADAR, NCOA1, CNR2, MMP9, WT1, NEDD4, UQCC1, SCP2, MMP1, PER1, TXNDC15, CDH2, FLT1, YAP1, ARHGDIA, PRICKLE3, TMEM39A, MEIS1, ZNF318, SORCS1, MSI1, ICAM5, PHF7, FGF4, KAT6B, TNS1, ANK2, ARF1, TRPC4, CLDN1, MCOLN1, SIPA1L1, SLC67A1, NR2F1, CDKN2A, SRC, PDZK1, NUP214, ZBTB3, CXCL2, ARHGEF38, C4orf50, APPL1, IGF1R, NLRP8, ENTREP3, SLC6A5, SLC7A7, ITSN2, ACADM, STX5, ZNF438, EOMES, LLGL2, EPOR, SLC28A1, STXBP4, JAKMIP3, EIF2S2, LDHAL6B, SPOCD1, DNASE1L3, VIM, NOTCH3, GALNT16, SRSF1, SLC2A2, THBS1, CFL2, LPAR1, USP54, FARP1, MYH9, TLE3, CNNM4, FTO, NME8, CDKN1B, RPLP2, TREM1, GPR45, ECT2, PIM1, TMEM161A, RASGRF2, UTP20, TMPRSS6, ACVR1, DHX32, GATA3, CEP85L, PTGS2, RAC2, KDR, BCL11A, ABL1, ARFGAP3, ASTN2, ERCC6, THOC5, SYNE2, FABP4, PARP1, CCL20, MED14, MDM4, BAP1, COL7A1, SH2D3A, PRODH, ABRAXAS1, CFP, MMP2, ARHGAP29, SLC22A9, GPER1, OR12D3, AKT1, DMD, TENM1, MECOM, GABRA4, LRRFIP1, E2F1, OCLN, ENO1, APOC4, ABCC1, PANX2, KCNT2, GRIK3, ALKBH8, FGF3, PPM1E, RELA, BIRC2, TP53, ZNF404, INPP5K, PRKAA2, NAT2, WWOX, TOR1AIP1, H4C1, SKIC2, PTHLH, MRPL13, CHEK1, GPX4, APOBEC3A, PLOD1, PIK3R4, NUDT2, IL1B, HES1, UBD, NR2F6, HADHB, IGF1, VEGFB, P3H2, GPC1, BOD1L1, N4BP2, PRC1, HEYL, TXN, RFC4, RNF149, NPBWR1, CSF3, RECQL, ANKEF1, ZCCHC14, DDIT3, NOP9, APOBEC3B, ZNF569, LIPE, SEMA5B, CTNNB1, SLC39A6, ZNF668, ADAT3, MIF, FSCB, LLGL1, PDCD4, SFRP2, CDS1, SRGAP3, NRG1, FLNA, DNAH9, NBN, ESR2, ADAM33, GJA1, TRERF1, RAD51C, SLC16A3, LIMD2, ACHE, HPSE, FASN, TNFSF10, TOP1, IFNG, SPEN, ZNF365, POLH
Column: mmc5.xlsx-C0006142-node2_symbol
Caption: Supplementary material

Genes (126): TET2, BIRC7, AHNAK, PIK3CA, ADIPOQ, ANXA4, L1CAM, MTOR, HSPA9, PGK1, HSPB1, TGM2, LRRK2, HSPD1, IL6R, FLT1, SCARB1, TSC1, PAK1, KEAP1, HNF1A, PNKD, IL13, CUL7, IFNA2, MLLT10, NF2, IL6, NAV3, M6PR, PBRM1, BCHE, UNC5C, YIPF3, VHL, ALOX5, ACY1, GSTP1, AKAP13, CASP2, IL4R, MSGN1, PRAME, ERBB2, RPL14, SFRP2, CRABP1, KRT7, INPP4B, VMO1, KRT32, ALOX12B, BAP1, PIDD1, APRT, PRCC, GJB1, SLC49A4, GRB7, BTG3, ALDH1A1, SYNE2, FAM111B, CPQ, EEF2, MET, TNFSF10, PTEN, CARD11, ELOC, KCNMA1, PDHB, DAPK1, TP53, ZNF804A, LMAN2L, PEBP1, TFE3, PDXDC1, ZNF765, SLC2A1, LRP1B, APAF1, KDM5C, ASB15, CTSD, LDHB, MITF, AP5M1, ACHE, EPAS1, OR4C13, KRT8, PVALB, GSTM1, POMC, NLRP12, RELA, CRYAB, SPTBN4, CAPG, OGG1, CNN2, ZNF536, SLC5A3, FAAH2, FMN2, SHANK1, SETD2, TAGLN2, ALK, RYR1, DNHD1, FLCN, CSMD3, FPGT, HNF1B, PTGS2, MUC4, RNF139, HARS1, BIRC5, CTSB, NDRG1, ALAD, CRADD
Column: mmc5.xlsx-C0007134-node2_id
Caption: Supplementary material

Genes (128): PVALB, MSGN1, HNF1A, ZNF765, ERBB2, GSTM1, PBRM1, RYR1, FMN2, GJB1, MLLT10, RNF139, PDHB, KCNMA1, TAGLN2, DAPK1, CUL7, PGK1, CARD11, KRT7, LDHB, YIPF3, L1CAM, KDM5C, AKAP13, ASB15, TSC1, FAAH2, BIRC7, SHANK1, APRT, BIRC5, NDRG1, BAP1, KEAP1, IFNA2, PNKD, CRADD, HNF1B, MITF, SPTBN4, AHNAK, CNN2, IL6R, IL4R, OR4C13, CSMD3, CPQ, ACHE, KRT8, GRB7, RPL14, VMO1, TGM2, VHL, PTEN, ALK, KRT32, CRABP1, NF2, PEBP1, SCARB1, CAPG, FLT1, SOD2, FAM111B, SFRP2, MUC4, PRCC, CASP2, OGG1, HSPD1, ALOX5, DNHD1, ACY1, ZNF804A, MET, EEF2, SLC49A4, HSPB1, NLRP12, CTSB, ALDH1A1, ADIPOQ, ELOC, ZNF536, ANXA4, HSPA9, NAV3, TP53, GSTP1, TFE3, PTGS2, ALAD, INPP4B, PAK1, IL13, CTSD, EPAS1, POMC, SLC5A3, PIDD1, LMAN2L, FLCN, AP5M1, PDXDC1, TNFSF10, LRP1B, HARS1, MTOR, PRAME, APAF1, RELA, IL6, ALOX12B, LRRK2, TET2, FPGT, CRYAB, GSTT1, SLC2A1, M6PR, SYNE2, SETD2, UNC5C, BTG3, BCHE, PIK3CA
Column: mmc5.xlsx-C0007134-node2_symbol
Caption: Supplementary material

Genes (684): SLC44A4, ABCC1, QKI, IFNA1, ADARB2, LMO7, TNFSF10, PROS1, CDH22, AKAP12, TMEM140, DNASE1L3, CUBN, NCAPG, PAN2, ZNF569, FOXH1, TP63, CHST8, TLR2, MTDH, PRSS1, NDUFA1, ANAPC4, DSCAML1, ARNT, P2RX7, TRPM7, DPEP1, DONSON, SYT9, SPNS3, CAMSAP2, NELL1, DACT1, H2BC14, CCNB3, PRKCE, PROM1, OSBP, PTEN, CDH1, PMS2, CORO2B, SDF4, TMEM164, TLR9, NXN, ANK2, DNAH8, FCN1, ZNF432, HDC, SKIC2, OMA1, KLF2, DPYD, GATA5, STK11, CD93, AKAP3, UMPS, ARHGEF10L, ABCA9, MLF2, PHIP, RAB5C, RHEB, MAP2, IGF2, FBXO30, GSE1, F5, DCHS1, STARD8, MCM3AP, SRC, PER1, GLI3, LDB1, SLC19A1, LIG1, KCNQ5, ATP7B, MTHFD1L, MTHFR, GSTM1, PLPPR2, APOB, ABCA13, EPHB6, RBM10, NLRP8, ABCC5, SMAD4, KDM2A, TGFBR1, CALCOCO2, SLC66A2, ZMYM4, CACNB2, BMPR1A, PARP8, MSH6, GNB5, CBX5, RASL11A, EPHA1, CD46, GHRHR, PHETA1, NTHL1, RTN4, PPARG, TBX22, LRP2, MUTYH, DCC, NLGN4X, MAF, NID1, ZNF442, RIC3, RPL6, SFRP2, JAKMIP2, EPHA3, KCNH4, GFI1B, SMAD7, CUX1, PUS10, SACS, ZNHIT1, ABCA12, CENPH, PPOX, DMD, EML2, LAMB3, AMACR, FGFR3, CHD5, IGFBP3, UNC13B, ERCC2, ACSL5, WIF1, ZSCAN16, KRAS, CALR, ADORA3, SCN3B, ABCB5, ZMIZ1, NAMPT, ZNF624, MKRN3, BRINP1, LAS1L, ABCB11, CYP1A2, LGR5, GGH, EGFR, SLC12A5, ABCD4, PKHD1, EFS, COL3A1, CINP, RUNX1T1, AKR1B10, EYA4, SMAD9, MSH2, CHEK2, HOXC9, UHRF2, ALDH2, ABCA10, PDZRN4, KMT2C, MMP11, TSKS, TLR4, SLC33A1, RNF182, CTSH, BRAF, NUSAP1, ABCB4, EDRF1, NF1, TFPI2, TP53, PDGFD, ACSL4, SNRNP200, POLE, PGM1, SETBP1, C12orf76, GATA4, MYLK3, RPAP1, ABCD2, WRN, MAP1B, KRT20, H1-5, PDGFRL, GABPB1, WNK1, ETAA1, PPM1E, FRMPD2, ACIN1, GDAP1L1, CBFA2T3, RASAL2, ARAP3, SH3TC1, MMP1, ABCA1, KDF1, GREM1, ADH1B, KCNB2, ANP32A, NME1, CLSTN3, TNF, CSF2, PDILT, P2RY14, EVC2, ARHGEF1, PIK3CA, ABCA3, GNB4, TRAF3IP3, CDH7, IGSF21, RARB, BMP6, MCRS1, ZSCAN5A, DLG3, HK3, KLHL27, ZZZ3, ATAD1, LPAR1, DDIT3, MPO, CABYR, RALGDS, ZNF804A, ABCC4, PANK4, GRID1, LONRF2, SIGLEC7, LAMC1, RBP3, ABCA4, EXO1, ZNF480, NR4A2, ARFGEF1, OR1E2, UNG, KCND3, ZFP36L2, CTNNB1, CNTN1, GAPDH, TPX2, MCC, MLH3, VWA2, LRP1, BMP2, CAPN10, HHIP, HOXD1, SFRP1, KCNA10, SCNN1B, XAF1, FADS2, ATG5, RET, YAP1, DHFR, WDR49, GPR87, TFEC, ATP11C, NDST3, CNKSR2, TGFB1, CORO1B, FBXL2, NTNG1, AKAP9, RELCH, IRS4, ERICH1, ING4, EIF4G1, SOX17, CD9, CLSTN2, PTPRD, ZDHHC2, PTPRT, ACAP1, RASSF2, CDC14A, ST8SIA4, APC2, ABCG1, SPARC, RRM2, HOXD9, AXIN2, TGFBR2, ABCE1, TFRC, PTPRS, CCND1, SLCO2A1, TNNI3K, PARP1, KLF5, JAKMIP1, SNX8, GNAS, FCN2, SDCBP2, CD300E, SLCO1B3, ALDH1L1, GALNS, FAT1, ERCC6, SPTBN2, ESR2, ABCC6, CYB5D2, ZNF572, TGM2, LRRC4, DHRS2, IL6ST, EDA, NR3C2, HRH1, ODC1, ZNF540, CCAR1, H1-4, TNFSF13, OBSCN, SFRP5, SRSF6, CABLES1, SLC22A15, ADORA1, ACACA, FOXL2, ZNF232, SMTN, RASGRF2, FHL3, APC, STRAP, MFF, TTLL3, RNPEPL1, ADAM29, LMNB2, WNT16, CNPPD1, ZDHHC7, TCN2, ERI2, VPS13A, SORL1, TCOF1, BMP4, CSNK1A1L, GABRA6, FERD3L, SALL3, SLC11A2, BRF1, DUSP21, VRTN, ZBTB8B, LZTS2, EP300, SLCO1A2, KDR, DEFA4, LGR6, NCDN, FZD4, DPAGT1, TIAM1, DMKN, ZNF560, ASAP3, NME2, GRIN2A, ADAMTSL3, CATSPERT, NPBWR2, NRAS, ITPRID1, SPACA7, MMRN2, GPNMB, RHPN2, MLH1, PAX8, PMM2, PRPS1, CYP2A6, INTS13, CCDC9B, FEN1, PEG3, TYMS, FADS1, CHD1, PTPRN2, PAIP2, TTLL10, FLNC, ABCA5, HTR5A, AMPD1, UQCRC2, GALNT12, DLC1, TK1, MTRR, COL7A1, PPP2R1B, RAB38, TENM1, CXCL8, MFN1, ISLR, TCF3, PREX2, COL4A6, CD226, LY96, TCERG1L, KRTAP10-8, SERPINB5, PIGO, STAM, BCAS2, SLC29A1, ABCC8, KL, ABCA6, AGTPBP1, PCDH11X, CCND2, GUCY1A2, IFNA2, KRT73, GSTM3, AMTN, ZNF43, CDO1, CSRNP3, HPS3, CNTN4, B4GALNT2, CSMD3, CFTR, HAPLN1, CCDC93, ZNF217, EPHA7, SETD4, ZNF155, JPH3, LPIN1, TOMM40L, MS4A5, TYMP, ABCB10, DIP2C, TNS4, NODAL, TBX1, PPP1R14A, PSMA2, GMCL2, TRIM28, EIF3H, FSTL5, SPAG17, FBLN2, BOLL, CSE1L, HIVEP3, TSPEAR, ZEB2, DNALI1, NCR1, FLCN, LIFR, FPGS, LRRC3B, TUBB2A, LRRC47, VSTM4, CYP1B1, HR, ZKSCAN3, GPX4, XRCC1, GRIK3, POLD3, POSTN, CTNND2, TCF7L2, ETFDH, BCL11B, ADAM19, NPAP1, CYREN, IDH1, SELENBP1, TXNRD1, ETV1, PYCARD, FN1, NQO1, AURKA, FBXW7, BOC, TNFRSF9, PRKCB, SNRPB2, PPM1F, BIRC5, ACKR3, BUB1B, CFAP77, ARID1A, ZNF385D, RCN1, DSEL, ICAM5, ZNF471, SATB2, CACNB1, CDH5, MKI67, CACUL1, CDKL5, ABCC2, FBN2, WAC, SFRP4, CPE, FAM110B, PQBP1, CTBP1, HTR3C, PKNOX1, NEURL1, CD109, CPAMD8, PCSK2, CAD, UGT3A2, ADAMTS18, ATP6V1E1, PTPRU, FOLH1, BCL2, GJD4, DNAH3, SMAD2, CASP8, AKAP6, ABCA8, PTGS2, DMRTA1, FANCG, NFATC1, SELENOP, TET2, CD248, BPIFB2, SF3A1, DCLK1, SULT2B1, STK32C, HAT1, ELOA2, SFXN1, SCNN1G, MCF2L2, POLD1, ADCY8, PSMC5, OLFM2, LEF1, SHANK1, ABCG2, ZNF292, PBX4, GUCY2C, AKT1, SLC1A7, EVL, ABCB6, CCDC62, MYOT, RPS6KB1, MMP2, PRIMA1, ODAM, SCG5, NT5C, AMER2, SESN2, CPO, WNT8B, CAPN6, PIK3R5, ZNHIT6, LIG3, GRID2, C8orf34, ABCB1, LAMA1, RNF43, KDM6A, TFG, KALRN, SLC22A9, EFEMP1, DSTN, MYO1B, DPYSL2, CHL1, VTI1A, IQUB, MYC, ACTL9, PEX5L, ERGIC3, SYNE1, EXOC4, ABCD3, ABCC3, GRM1, OVGP1, PZP, AMDHD2, TMEM238L, GTF2B, PRKCZ, PRG2, ADAMTS15, VPS18, SMAD3, NRCAM, BUB1, OTOP2, PRKD1
Column: mmc5.xlsx-C0009402-node2_id
Caption: Supplementary material

Paper: PMC9984461 (part 1 of 2)
